Paper: PMC5366218
Source: Rummagene, which extracts columns of genes from supplementary tables. Genes are given as human symbols even where the study used another organism, and not in the table's order.

Column: BMRI2017-7604861.nxml--Unnamed_0
Caption: of cancers, such as brain cancer, prostate cancer, neurofibromatosis, and paragangliomas in diabetic patients (**Table 5**)  Cancer-related predisposition genes that were overexpressed after blue, green, or red light irradiation in diabetic fibroblast cells (p < 0.05)BlueBMPR1AEHBP1EPHB2FANCD2KDRPDE11ARETRUNX1GreenNF1SDHCRedGLMNGPC3KITMSMBMSR1PDGFRA
Genes (13): BMPR1A BUB1B EHBP1 EPHB2 FANCD2 FLCN GALNT12 HFE KIT MSH6 MSR1 NUCLEOLIN TMC6

Column: BMRI2017-7604861.nxml--Unnamed_1
Genes (7): DKC1 ERCC5 KDR NF1 RAD51B RET TP53

Column: BMRI2017-7604861.nxml--Blue
Genes (17): ANTXR2 AXIN2 BUB1B CD96 EPCAM ERCC5 ESCO2 EXT1 GPC3 KIT MSH6 MSR1 NF1 PTCH2 RUNX1 SDHC TSC1

Column: BMRI2017-7604861.nxml--Green
Genes (11): CD96 DIS3L2 DKC1 EPCAM ERCC5 FANCD2 KIT NF1 PDE11A RET TP53

Column: BMRI2017-7604861.nxml--Red
Genes (18): ANTXR1 AXIN2 BUB1B DIS3L2 EHBP1 EPHB2 GALNT12 GPC3 KDR KIT MSH6 MSR1 NTRK1 PDGFRA POLE POLH PTCH1 TMC6

Column: BMRI2017-7604861.nxml--Unnamed_5
Genes (12): BUB1B EPHB2 FLCN GPC3 KIT MSMB MSR1 NF1 RET SUFU TMC8 TP53

Column: BMRI2017-7604861.nxml--Light_condition
Genes (16): BMPR1A EHBP1 EPHB2 FANCD2 GLMN GPC3 KDR KIT MSMB MSR1 NF1 PDE11A PDGFRA RET RUNX1 SDHC
